Gene lists read by software from the paper's tables and supplementary files (Rummagene). Names were converted to human gene symbols, whatever the organism studied; row order is not kept.

Genes (12): ADRB2, ALDH1A1, FEN1, GBA1, IDH1, KAT2A, MAPK1, OPRK1, PKM, PPARG, TP53, VDR
Column: 41598_2024_80009_MOESM1_ESM.pdf-6-Unnamed_2; 41598_2024_80009_MOESM1_ESM.pdf-7-Unnamed_2; 41598_2024_80009_MOESM1_ESM.pdf-8-Unnamed_2; 41598_2024_80009_MOESM1_ESM.pdf-9-Unnamed_2; 41598_2024_80009_MOESM1_ESM.pdf-10-Unnamed_2

Paper: PMC11584749
